Gene lists read by software from the paper's tables and supplementary files (Rummagene). Names were converted to human gene symbols, whatever the organism studied; row order is not kept.

Genes (42): AK1, ALOX5, APAF1, APOBEC1, BAX, CCNE1, CDKN1A, COL6A6, CSNK1G1, CXCL10, DCXR, EPHA2, ERCC5, FAS, GCLM, GDF15, ICAM1, IKBKE, ITGAV, LPIN1, MAPKAPK3, MDM2, MDM4, MMP2, NOTCH1, P2RX7, PLK2, PLPBP, POLK, PPM1D, PRKD2, PROS1, PTP4A3, RAP2A, RHBDF2, SDC1, SMARCA2, TNFRSF18, TNFSF4, TRPM2, TUBB6, UTRN
Column: 41419_2021_4202_MOESM4_ESM.xlsx-D_DGIdb_drug-gene_interaction-Gene
Caption: Supplemental Table S3

Paper: PMC8501024
